Paper: PMC10130779
Gene lists read by software from the paper's tables and supplementary files (Rummagene). Names were converted to human gene symbols, whatever the organism studied; row order is not kept.

Column: main.nxml--No; main.nxml--Function
Caption: relevant data of the two groups of experiments are recorded in Table 2 and **Table 4**  Results of CSSA-SCN, CASSA, ISSA, HCLPSO, GPAM-PSO, A-PSO and PESSA on ten benchmark functionsF1StdBestF2F3F4F5F6F7F8F9F10
Genes (8): F8 F5 F3 ATP5PF F7 F9 F2 F10
